Gene lists read by software from the paper's tables and supplementary files (Rummagene). Names were converted to human gene symbols, whatever the organism studied; row order is not kept.

Genes (20): TPP1, PLBD2, PLOD1, GRN, PLTP, ACP2, GPR108, GLMP, EPHX1, NUCB1, ATP6AP1, PSAP, CST3, FCGRT, GAA, GNPTG, GRINA, CTSA, MAN2B1, CTSD
Column: s13195-014-0070-5-S6.xlsx-PLD3_coex_list_csv-Unnamed_1
Caption: lipofuscinosis [24], ranked as the second most significant gene coexpressed with PLD3 (Additional file **6**)  Additional file 6Table S1 presenting the top 20 significant genes coexpressed with PLD3 on COXPRESdb  Click here for file

Paper: PMC4255636
